Paper: PMC10973347
Gene lists read by software from the paper's tables and supplementary files (Rummagene). Names were converted to human gene symbols, whatever the organism studied; row order is not kept.

Column: 41598_2024_57350_MOESM1_ESM.pdf-0-Gene
Genes (12): IFNA2, IFNG, IL1A, IL1B, IL1RN, IL2, IL2RA, IL3, IL4, IL5, IL6, IL7

Column: 41598_2024_57350_MOESM1_ESM.pdf-1-IL-9
Genes (8): IL10, IL13, IL15, IL17A, IL18, LIF, MIF, TNFSF10

Column: 41598_2024_57350_MOESM1_ESM.pdf-19-CSF1
Genes (8): CCL11, CCL2, CCL27, CCL7, CXCL1, CXCL10, CXCL8, CXCL9

Column: 41598_2024_57350_MOESM1_ESM.pdf-23-CXCL12
Genes (8): CLEC11A, CXCL12, FGF2, HGF, KITLG, NGF, PDGFA, VEGFA
